Paper: PMC10870445
Source: Rummagene, which extracts columns of genes from supplementary tables. Genes are given as human symbols even where the study used another organism, and not in the table's order.

Column: 13023_2024_3073_MOESM3_ESM.xlsx-AT-Classic_vs_Unaffected-Unnamed_0
Genes (1924): NEU1 RHOC VNN1 DROSHA RALGAPB PLPP3 ZNF696 SLAMF1 GNG10 MTMR6 ZNF276 ZFP41 ZNF347 UBE4A PRCP TRIM4 UBE2A TNFRSF25 GTF2F1 MPDU1 ZC3H14 IPMK PSTPIP2 BBX BICDL1 MLC1 ZNF182 AAK1 FKBP1A P2RX1 CAMKK2 RBL2 TCEA3 BCL9 RCOR3 BLTP3B ZNF493 LIPE ZNF852 RSL1D1 TMED1 CD63 EPB41L5 PILRA S100A8 ATP6V0E2 INSIG1 CD80 PTCRA FAN1 RTN4 DUSP3 NDN PLXDC1 LTA4H PXYLP1 LRRC25 CHERP ZNF75A GNB4 ADAM15 RRP12 IFI35 CEP250 TAGLN2 ETV6 CKAP4 ZNF569 CAPN5 TMIGD2 YWHAH CHMP1A NLRC3 ZNF69 FOSL1 PSEN1 IFI30 BID OSBP ZNHIT6 ZHX2 ZSCAN25 BLOC1S6 ACVR1C OGT IRF2BP1 KLHL5 TRIM52 CWC22 PPP1R15A CHD3 GALE C9orf78 HP1BP3 WDR1 TMBIM1 MAPKAPK3 HOMER3 ESYT1 URGCP SMYD5 LRRC57 MCL1 ZNF451 GNS LPGAT1 CD96 CTSD TRIB1 PHF3 PEA15 LILRA2 ESYT2 CD6 EEF2 ADAP1 TRABD2A COG8 ACSL6 CASP8AP2 ETS2 LPIN2 LMO7 ZNF48 LEMD3 LAP3 ZNF253 CDC25B RAPGEF6 NAP1L2 NAGK CXCL9 RTTN ZNF862 CILK1 NOP53 SATB1 ANKRD17 ZNF837 SIRPG ZNF10 APBA2 CCL2 FAR2 AMBRA1 BMP6 KCTD20 IL7R IL24 ERCC5 ACOT9 SPOUT1 CARD11 CD300LF PNPLA6 BRD8 STAG1 SUSD1 CNN2 OFD1 QSOX1 CYRIA GLG1 ASB1 GPCPD1 LMTK3 NBPF1 ABLIM1 IFITM3 PDIA6 NANS RGMB UPP1 MYBPC3 TTI1 TWF2 TNPO1 TALDO1 UNC93B1 BAK1 RTL10 TRAF5 NR1H2 MT2A SOX8 ATG9B YTHDC1 ZNF146 SLC43A2 FGL2 ZNF462 PFN2 NEURL4 SHPRH FGR TOMM70 ATG3 LRG1 PRDX3 TRIM32 ZNF500 ZNF654 GRINA DRAM1 S100A4 HGH1 TAPT1 ATP1B3 GOLGA3 RPL30 TYMP FAM13A GCH1 ANKRD22 NCF4 PSAP CFP FLT3LG VAMP5 SIDT1 CD3G ZNF780B ITGA2B NR4A2 VPS37C ZNF518B CD68 ABCD2 GTF2IRD2B ZNF148 PAQR8 ASAH1 ABCC3 NOP14 IRAK3 ADGRE2 LARS1 DUSP5 NPTXR PTPN12 ZNF280D GPR108 CXXC1 ZNF273 SQSTM1 UBA52 ZNRF2 SERTAD3 RGS16 VSIG1 RHBDF2 ANKH GRN IL1RN MCF2L PSIP1 GAS7 EIF4B MYBBP1A ANKEF1 ZC3H4 ZBED4 XPO4 AGPAT3 PLCH1 LEMD2 VASP TXNIP ARHGAP42 H1-0 CTC1 RABGAP1 AR ADGRE1 GNAQ CSTB GNA15 LRPPRC LRFN4 ZEB2 ZMYND11 UQCRC1 FOXO1 PCBP2 SIGLEC1 SEC23B EPC2 C5AR1 GYPC PIK3AP1 ADAMTSL4 BCL11B NSA2 ATP6V0B GDE1 CPEB4 FYN ACAD11 NFKBIA TPMT RPS6KA4 ZFP62 NASP CELF1 RNF152 CEBPB C9orf72 ZSCAN26 ZMYM1 COTL1 IER3 NAA16 HPSE EIF3E SIRPA ZNF550 SH3PXD2A VENTX MPHOSPH10 PICALM PTMS RPL7A DDX24 CORO1B SNN TGFBI PCED1B SESN1 CEP70 CITED2 PIK3IP1 PIK3C2B CSRNP1 ZBTB4 ARHGEF4 POGZ DVL2 EMP3 ZFP3 SRGN KIF16B CNOT4 PPIF CDC50B KYNU NOP2 TNFRSF10A EXOC8 CTCF CHMP2A ITGAV TCF20 RECK MAGEE1 TSPAN9 TMEM63A PKM TUT4 ALOX5 RHOF ANKRD44 IKZF1 HCAR3 TUT1 NELFA SFRP5 IKBKG FSBP PLEKHB1 FBP1 ACSL1 MTMR14 GAS2L3 PSMD2 RPL14 TCF7 SDHB BDH1 DUSP16 AHR DGKA NR2C1 EEIG1 LDHA SF3B3 MYADM SLC35E2B RPL6 CDKN2AIP GLB1 MRAS LEPROT NAPA MTMR4 FTH1 CYFIP2 ANXA1 BEST1 NUDT16 RASGRP1 SLC7A7 PPP4C GOLPH3L SYK ABHD14B ZXDB ATG7 CD55 ZNF681 YPEL5 MTR FBXO31 TASOR MXD1 ZDHHC20 MTMR11 LIX1L CD36 ZNF398 FOXK2 ARHGAP45 HMOX1 CFH ORAI2 SYDE2 ETS1 BRPF3 TBC1D10A ZNF770 NOLC1 CPPED1 INPP4B ZMAT1 AP5B1 FBXW4 FERMT3 RASGEF1B COPE ARPC2 ETF1 PIK3CD B3GNT5 MSRB1 CEP120 SLC35D1 KLHL3 IFIT2 U2SURP MYOM2 CEP95 C5orf15 RP2 GADD45B PLB1 MSH2 TFE3 RRAD RIT1 HLA-DPA1 USP22 ZNF101 ATG16L1 SGK1 FRYL ZNF329 PHF1 SLX1B LAMP2 ARHGEF18 SENP7 UBASH3A RASGRF2 CYP1B1 ITPKB EPB41 DBNL B3GNT7 ALS2CL CAPS PBXIP1 ANKRD55 NECTIN2 TRIM65 GLT1D1 ALKBH5 ACAP1 AGTRAP TAF4 SART3 SLC2A6 AARS2 ASGR2 GALNT1 S100A11 SYNGR2 TRABD TBXAS1 NRAS RBM27 JMJD6 CYTH1 BCKDK RAB3GAP1 CAMK4 SLC9A9 CUL4B LAPTM4A ZNF12 CD151 NR1D1 STMN3 L3MBTL2 LGALS1 MAN1A1 CD27 HLA-DRA NRCAM RPL7L1 DYSF PFKFB4 ZNF585B ADPGK DDX31 ZNF407 ZNF41 PLEKHO2 SEPTIN6 EZH1 ACOT7 BAHD1 YWHAZ IL6ST PGD MOB1A COXFA4L3 CYB561D1 ZNF853 HNRNPA1 SH3BGRL3 MS4A7 ISG15 ARMCX2 DHX30 IRF1 SERTAD1 VAMP3 ITGAX SARM1 CCDC66 ALDH2 CNTLN TMEM170B ARFGEF2 CCNI MFGE8 AKAP11 XKRX NFKBIZ RALB OLFM2 FUCA1 SAMSN1 SLC2A3 SNAP23 SLCO3A1 SMYD4 LILRA5 GPX3 CUL9 YWHAE MLLT3 TECPR1 HCK CERS6 CAPG NPL TENT4A CD58 CCRL2 CAPRIN2 ZNF737 RILPL2 ZSCAN32 IFIT1 KLHL6 LRRN3 SORBS3 GAPDH IFNGR1 AGAP2 ZMYND15 CXCL11 SLC5A2 DSC2 LDB1 EIF2S3 PLSCR1 DAPP1 ZNF804A NAA50 WSB2 PLEK BCL9L TAX1BP3 SYNJ2BP ZC3H12B FBN2 PCTP RRM2B LYN DNASE1 ATP6V0D1 SLC15A3 SERPING1 NOG MYD88 ZNF45 RPL37 PTPRE TLR1 IL15 SH2D3A MRC2 CAPNS1 ITFG1 LILRB3 CBFA2T2 CBX7 NINJ1 ZNF181 CCR7 NLGN2 NOP56 PCM1 MARCKS SPATA2L ZNF777 ZMYND8 HLA-DMB PAK1 PARVB LTBP3 DOCK9 GIMAP1 HELB BIRC2 ACADVL ADRA2A GRB2 LEF1 RNF19B DNAJC16 RAB1A METTL16 MBTPS1 ZNF761 KLHL24 MTHFD2 TROAP KLF4 GASK1B TCN2 CYSTM1 HES1 SLBP SLAIN1 RPS27A SDK2 DNAJC27 KCNQ5 NIPSNAP1 GLS2 NDST1 SNX2 LSM14A TOR4A RIPOR2 VMP1 BCL6 CAPZA2 NEO1 PGRMC1 MED23 KPNA2 ZNF510 SOCS3 CXCL8 KLF11 PHLDA2 ZNF486 IL16 RHOB PPFIBP1 PUM1 THRA PLXDC2 DPPA4 ANAPC16 HAVCR2 DBNDD1 ZNF850 MAP2K3 SERPINB1 EVL NKIRAS2 JDP2 ALDH6A1 LTBR NLE1 ITGB2 IL1B NRN1 SMAD4 LRP6 DIS3L2 RPN1 GAS2L1 LYST FBLN5 GLUL COG1 ADM CMTM6 MISFA TERF2 MCTP1 PLAUR ACER3 PLCL1 STK4 PTX3 CAPZA1 ATP6V1A ZBTB25 PDCD1LG2 SERPINB8 HSBP1 FRMD8 SH3GLB1 TUBB6 ASAP2 CLIC4 HNRNPA1L2 GCA ZEB1 SLC22A17 KMT2A FTL TCEANC2 FGD3 ACSL4 TREM1 ERCC6 LPCAT2 RSAD2 RPL26 SLC24A4 ALDH3B1 TMED5 INPP4A VWA8 CDK2AP1 EIF4ENIF1 SHKBP1 LATS1 CCDC186 BACH2 RIOX1 MTRFR RPS23 ZNF740 HSPA6 SLC39A1 NCEH1 FCER2 PLA2G4A RNPEP NPHP3 CFAP161 PTP4A2 STX11 EML5 CIMAP1B AGPAT2 TEX101 SLC16A6 COP1 PLEKHO1 BCAP29 ACVR2B LINS1 TM9SF2 PITPNC1 ADARB1 DSE LRFN3 ZNF764 APOBEC3B APOBEC3A TDRKH SEMA6B SORT1 ACTR1A TUBE1 ADPRH LLGL1 SLC12A9 CREM PTTG1IP GNAI2 OSTF1 RAB43 COQ8A SMPD1 IDI1 MAFG OXNAD1 LTBP1 SMIM3 HLTF ANKRD9 PPP1R3F IFI44L GARRE1 MACROH2A1 ZNF224 EIF4A1 PIP4K2B XRCC1 BLVRA SH3RF3 KIAA0586 FOXJ3 CYRIB MAP3K8 RPL23A C4orf33 RAP2B ZNF280B SPPL2A LRCH3 RAB10 MYO1G FCGR2A MVP SLC41A1 ZNF160 ZC3HAV1 RNF149 LIMA1 MARCO MYC CTSA SLC6A4 SSTR3 MGAT1 INPP5B RAB20 RPS27 PDE4DIP ZNF780A OGA DMXL2 RNF38 SELENOM FCER1G MAFB TTC9 TPM1 FAM91A1 RUNX2 KRABD4 MTERF4 RNF144B TUBB1 NCAPD3 PDE7A TMC6 MORC2 RELB PLLP CAMK1 SIRT1 SPEF2 ADAMTS17 USP54 DIDO1 KIAA0930 GPBP1 GP9 CCAR2 IER5 FBXL16 HK3 STEAP4 PATJ OAS3 MAML2 PRELID1 ZNF84 LILRB2 UBE4B CEP41 ALDOA FLI1 ADPRM RPS15 STX17 CHD6 INKA2 CCL3 NCF2 CDC42BPG CHMP2B KLF12 EPSTI1 RHOQ AXIN2 CHTOP DUSP6 SCARB2 TUBA1A SLC11A1 TGM2 ZSCAN30 ZCCHC14 POLR3A PHC1 FPR1 SUCNR1 TOM1L2 KANK1 CASP5 ZNF33A MFSD2A EFHD2 ASXL1 MTUS1 PLEKHA1 POLR1E FCN1 IGSF6 RPL12 CDK5RAP2 LDLRAP1 CCL4 TUBA1C RSBN1 FNBP4 TRPV1 IGIP RBM12B MYOF RESF1 THEMIS2 NR4A3 ETAA1 PRSS57 POGLUT3 PRPF40B NRIP3 DDX60L SYN1 KIF5C IFNGR2 EGR3 ZNF616 TTC28 GTPBP3 DSEL IMPDH1 KDM1B RGP1 REEP5 PAIP2B REST NPAT STX1B CXCL1 PTS CAMSAP2 CST3 CHST15 ZNF609 KDM5B ZNF197 ZHX3 ZRANB1 OSCAR SUZ12 HLA-C HABP4 MARCHF9 RWDD2A FAM110B KRABD5 RELT NBAS ATP8A2 C17orf107 ITK UBE2S BCL2 CCDC175 CTNNA1 GIGYF2 ENO1 PEX26 CPVL RPL17 WARS1 SGMS1 EXPH5 SNRPD3 ARPC1B KLHL21 FAM78A SNPH OSM ZNF551 PFKFB3 ANXA2R NIPAL3 ATRX RASA3 STRIP1 SDAD1 TSHZ1 RHOU ZNF527 PCNX1 FAM117A MAPK13 ZNF507 MCEMP1 NR2C2 LRIG1 LAMB3 MARCHF1 BMS1 CCL8 KLF10 SMARCD3 ZKSCAN1 SERPINB2 RBL1 IQSEC2 PJA1 AEBP1 KRIT1 CACNA1I PXK NEK9 RBM47 ZNF721 TRIP11 MTCH1 ANXA4 SKAP2 TYROBP SLC29A2 GNB1 WDR82 RBM10 DBP SEPTIN9 CAPN1 PTGS2 IGSF8 CDC42EP4 FUBP1 COMT TPD52L2 NCOA5 UTP25 GYG1 GP1BB CFL1 LIMS1 TLR8 GPRASP1 YLPM1 RCN1 LRRK2 ZNF33B CLIC1 FAM171A1 TSPAN2 CTSH CCL3L3 OAZ1 GRAMD1A MED1 RAB1B RASAL3 TFEB KIAA0513 TRIM28 SACS TPI1 KIFC3 CASK FOXP1 CALM2 RAB5IF BBS2 OAF HS3ST3B1 SNX10 DENND10 VSIG10 RAB11A RPS12 RXRA AGGF1 PHC3 CXCL10 OSGEPL1 RAB5C SRA1 RNF217 TMEM167A KANSL1 RIC8B CNPY3 PHTF2 LRRC59 CD300LB SKIL MGLL HSH2D MGAT5 SEMA4D CTDSP2 RTN2 MS4A6A PDE4A TAP1 USP11 AHCTF1 NUAK2 CDCP1 TNNI2 HBEGF ARRDC4 SEMA4A GCC2 MAL LAX1 RPL32 BICRAL FAM86B1 NCOA4 AQP9 FNBP1 TTC24 RTN3 FAR1 THUMPD1 AGAP4 APBB1 ZNF512 HDGF DCAKD AJAP1 VSIR SCAPER ITGA6 FUT4 XYLT2 NACA PDGFA ADAP2 FFAR2 SERPINE1 PRAG1 ATF5 SLC66A2 CRTC3 CXCL3 TLE2 RPL7 ITPRID2 OPLAH TUBB2A TJP2 SH2B1 MAPRE1 ARPC5 SLC1A4 KLC2 MXD3 CRTC1 OBSCN HPS4 MORC4 PRRT1 ZCCHC7 LY6G6F CEP83 ID2 RFX2 OLR1 PUM2 ZNF575 FLT4 GUCY1A1 NAGA SCML4 ARHGAP18 CD28 RABGEF1 UBTF PCNX2 MEGF6 DDX6 LONRF1 FCMR MID2 PSMB10 TCIRG1 SP4 FOXO3B RPL22 MN1 ATF7IP2 ZFP14 RPAP1 PLPPR2 NLRP3 PSEN2 PRKCA GPR84 UBE2J1 SRC H2AJ AREG SAT1 JPT1 NR3C2 CTBP2 METRNL IFIT3 IL6 ZNF675 CARD19 DCAF5 BRD1 PELP1 GON4L RHOG GSTO1 CETP KAT8 GLIPR2 SALL2 TMEM25 KAT7 CHMP4B MPI ZNF793 YWHAG RPS20 TOM1 SFI1 RPL11 EEIG2 IRF7 DDX55 MAP3K20 IFITM2 JAK2 GLCCI1 BACH1 GTPBP10 GAL3ST4 MFSD1 HIF1AN PAQR4 DCHS1 ZNF839 LRP12 EFCAB14 CORO1C AASS DENND1A USP13 CRIP1 TCAF1 PHF20 EREG FBXO46 RNF135 ZNF74 BCL3 REPS1 ZFP82 PDIA3 RNF13 SIN3A CCL4L1 EPHA1 HLX TNRC6A SCPEP1 RAP2C ACAA1 ERBIN NT5C2 PTAFR DDX42 AVPI1 TLR2 KRI1 MYZAP SLC24A1 TMEM272 RPS4X SLC7A11 DYRK2 ALDH5A1 PKD1 RPRD2 HIVEP2 ABTB3 ZFAND4 MAN1C1 NBPF15 AKTIP WHAMM PDGFC PDE3B USP20 CEP85L ICAM1 LCK MAFF TPP2 JRKL FXR1 KLHDC10 RNF216 F13A1 ATF3 PLBD1 RNF157 DYNLT1 P2RY2 ILDR2 PSMA4 CHST2 SMCO4 EPHX2 IKBIP PRDX1 AMPD2 SUN2 PGK1 CDR2 OR2A1 UBR5 JRK AKIRIN2 SURF6 SPTBN1 RCAN3 ENTPD1 ZFAND5 CDC42EP2 CD5 CENPU MSR1 TAL1 DHDDS CERCAM PRMT2IP NFIL3 ST6GAL1 EPPK1 E2F1 THEMIS IGFBP7 ZSCAN18 EXD2 NONO RNH1 CASP1 PROK2 CCNY PTGS1 CD40LG RPL21 HNRNPH1 TUBB4B HSF2 TNRC6C RASSF4 F3 PTCH1 FPR2 LILRB1 CDC14A CAT IL10RB CD14 CYFIP1 SOWAHC AOAH KLHL36 TNF GCN1 MROH6 CXCL2 DAXX CD300E OASL PHLDA1 RAPH1 CDC37L1 FANCM RPS25 TUBA4A GNB2 LHFPL2 SLC31A2 TPM4 KIZ URB1 DYRK1A SLC25A23 RBMX FAM20A STAT5B ATP8B2 G0S2 LIF IFT54 DOK3 ZNF671 STK40 MS4A4A TUG1 SLC8B1 ZNF554 PIM3 FCGRT SH3BGRL SPOPL PCF11 USP53 RHOA PPWD1 GPA33 BNIP2 STAB1 LDLR ZDHHC3 FBXO6 PRDM10 FRMD3 OXCT1 CSRP1 EHBP1L1 CTSS KAT6A SMOX PRR12 PLAU GK DENND11 RPL3 PATZ1 PRKAR2B RAB31 LTA XPC DGAT2 PABPC4 PSMB8 KCNJ15 TMEM158 ZNF217 SDCBP SUPT20H OAS1 ATF7IP LPIN1 TLE5 DPP4 UNC119B CLMN CFD TNFSF10 FBXL5 LPCAT3 TSHZ2 PAICS TAF1 SECTM1 CTSB SOD2 THNSL1 ZNF512B RPLP1 ESAM ATXN7L3B ZNF574 FCGR3A ETV7 RNF144A FCGBP NRF1 PGAM1 NETO2 SLC26A11 OXTR PLEKHA4 MTPN STIMATE-MUSTN1 PLCG1 RPS28 KCTD7 RNF141 CLEC2D SLFN5 TRIB2 THEM4 ANXA2 TOR1B ATP11B POU6F1 TUBA1B SLC38A1 ACTR2 SLC16A3 C3AR1 CSF2RA ZNF786 PRPF6 GNAI3 TANC2 CORO2B TFEC CACHD1 VPS13A SESTD1 EMP1 PPM1K TADA3 NAMPT HLA-B ARF1 RAC1 ACACB FAM241B RETREG1 YEATS2 CD93 TOR2A SLC49A3 PLAG1 CASP9 KDF1 GRHL1 MAU2 GATAD2B SNRK CTSZ LDHB ZBTB39 RIOK3 ZNF292 IL21R KREMEN1 MARCHF6 PDLIM1 TGFBR2 VAMP2 RRP1B GP6 NINL ATM ZKSCAN8 EPB41L3 RPS3A SCAF4 FAM153A ARRB2 NUDCD3 MBOAT7 JADE2 MTX1 LILRA1 PNPLA8 RRAS GALNT12 SQOR GALK1 UBE2L6 ZNF529 FUCA2 RAB27B MLLT6 ADAM17 CMPK2 P2RX7 ZNF30 ASL FHOD1 NPM1 MBD2 STXBP2 GRK3 CBX5 INAFM2 ARL8B CCDC141 GAREM2 NFKBIB ATXN2 AP1S2 LY6E PPP1CB TNFRSF12A TESPA1 KAT6B GRAP NOCT VEGFC TCAF2 IFI6 SPI1 RPL4 CYBB NUDT3 ANKMY1 FOSL2 NR4A1 PLEKHG4 ZSWIM5 GUCY1B1 DDX19A PARP9 NMT2 RFC1 SLC16A10 RPL28 ZNF324B PPP1R3E FGD4 IFT38 FAS UQCRB NPTN RBM5 DDX51 SHISAL2A FLVCR2 SIGLEC9 UPF2 SPOCK2 TCP11L2 ZNF275 IFFO2 GSN PLEKHB2 SLC29A1 MCOLN1 ZNF638 FUBP3 DUSP4 MICU1 MGAT2 TASL EDC3 ANAPC1 IMPA2 DNMT1 TNFSF13B NOD2 TLR4 LILRA6 FCAR DCAF1 BBS1 CXCL16 RPL19 ZNF430 TFAP4 SLC8A1 NFX1 EMSY ANXA5 ICE1 LACTB LIN54 SCN3A ZNF607 SGMS2 LSM8 NUP50 NCAPG RADX TIMP1 GCNT4 BATF2 TNFAIP6 LSM14B CASP2 CARNMT1 RAB24 HOOK1 DAZAP2 DEF6 SETDB2 TMC8 CHD2 ZNF337 LMO2 CEP68 NQO2 AK4 SYNGAP1 SCO2 R3HDM2 TET1 ITGAM MPRIP ACSM3 SP140L CD300A ZNF662 RPS6KB1 TRAF3IP3 ZBTB11 GBA1 ADAM9 LBH TREML1 CDKN1C SMURF2 ADGRL1 TBC1D4 CHSY1 ITGB3 MAP3K4 FLOT1 CDKN1A EDEM1 NAP1L4 NUFIP1 ATOSB HM13 MPEG1 DYNLL2 TKT LILRB4 DIP2C AGMAT GUSB ZNF835 BAZ1B ZNF836 RHEB ILK BIN1 F11R NT5E RUSF1 GPR137B PRKCQ ELAPOR1 RIN2 SH3YL1 CDK5R1 NMI SPHK1 CARMIL2 ROBO1 TMEM245 GGT7 GIMAP1-GIMAP5 JMY ZNF595 UHRF2 SLC25A39 WAPL SLC14A1 PHAX CNKSR2 RIPK2 IPCEF1 MIDN MMP28 TNFRSF1B B4GALT5 LGALSL NRROS MAP9 AIF1 LAT2 FAM20C TMEM51 TSPO EDAR NFKBIE WWP1 SNAI1 MDN1 NECTIN3 IGF2BP3 PAPOLG ICE2 ATP6V1B2 NOL4L CHMP7 RPLP2 LY9 ZZZ3 INHBA ZNF343 CCR1 ZNF525 P2RY12 ST14 PYGO2 ZNF831 GLA C19orf38 ASH1L NFRKB RNF130 SERPINE2 SSBP4 PLIN3 TP53INP2 C2 CREBZF RGS18 CYP51A1 ARID4B SDC4 MAPK6 DGKZ GBP1 TOMM40L SLC27A3 PRDM11 ATP6AP1 CREG1 EPRS1 ZNF792 KCNA3 JADE1 ZSCAN12 LGALS9 CLEC7A IFI44 BST1 FCGR1A NUCLEOLIN CD83 PDLIM5 DDAH2 FIP1L1 VDR HNRNPR ZNF445 SLC22A4 THBS1 FBXL14 NIBAN2 GPX1 STARD8 CEP295 WDR6 EDNRB PLIN5 CAP1 PRKCH CTSC TMEM204 PPP1R13B PSME2 ST13 ACADSB WDR49 NAT10 TMEM260 SLC7A6 ANKZF1 SLC31A1 LYZ CALML4 COX19 SUPT5H PTGER2 MAPK7 GOPC SYTL2 ZNF540 THBD ZNF91 BCL2A1 NFKBID TTC3 RORA SYNRG TTYH3 ZNF185 ANKS6 FBXO32 RBM26 NPDC1 ACTB AMIGO1 MBD1 CD3E SLC25A24 CD86 CTSL SLC7A8 SERPINA1 ERP44

Column: 13023_2024_3073_MOESM4_ESM.xlsx-AT-Classic_vs_AT-Mild-Unnamed_0
Genes (372): C2 TMC8 RRAS ITK ACSL6 IFI44L TCF7 CEP95 ANKRD55 LEF1 ZC3H12B CEP85L XPO6 GSDMB BANP POU6F1 PPP1R3E NRIP2 CREBZF SCML1 LDLRAP1 DGKA RBM26 ATG14 THEM4 CAPN1 BRAF ZNF329 ZNF169 CD28 ETV7 CHML IFI27 TBC1D4 RRM2 RETREG1 CAPRIN2 ZNF12 SYDE2 AGAP4 TESPA1 TMT1B MID2 LTBP3 PYGM PRSS57 PKN2 CCNI CCNL2 ACVR2B CARMIL2 EPHB3 TNRC6A CDH4 GOLGA8B GPX2 BCL11B RNF144A ATM FAM193B SMAP2 ZEB1 SMCHD1 RBL2 ZFP62 MTX3 GBP1 ASH1L GCC2 PIAS2 DUSP16 EIF4B MT2A PDGFRB MAF PDLIM1 PTPA IL7R PTCD3 ZBED5 LINS1 IPCEF1 CEP68 ZNF862 RSAD2 NAA16 TNFRSF25 SYNJ2BP TENT4A RUFY2 GRAMD1A AMY2B ZKSCAN8 LENG8 ITPKB MYSM1 CACNA1I LDB1 NKTR ZNF337 MLC1 TTC14 DDX6 ZNF224 OTUD3 ARGLU1 CRIP1 VIT VAMP1 HEATR4 COL18A1 MBTPS1 NUFIP2 MAML2 GPRASP1 PAN3 ZNF33A RAB3C IFT80 RGL2 SUSD1 KIF24 LRCH4 TMEM63A H3C1 PAXBP1 CAPS UBE2L6 INTS6L GBP4 ZGRF1 NR2C1 TRAPPC14 ZNF740 TENM1 PARP15 GCNT4 MYOF GPC2 TRAF1 IGFBP7 ACAP1 LPAR2 JADE1 APPL2 TYMP EIF3E GATC RAB43 APOBEC3B PNN ABLIM1 MRI1 EPHX2 PDIA6 SH2B1 TK1 ZNF770 CHD2 RGS13 PSEN2 RTL10 RORA DIDO1 ENTPD4 YWHAH TUG1 CERCAM CASC3 CLEC2D DCHS1 AASS USP20 STAT5B EEIG1 KCNA3 MASP2 LMTK3 LRRN3 ZNF136 ATOSA SNPH ZNF451 GUCY1A1 PDE3B SLC8B1 CCR7 PARP8 RAPGEF6 CMPK2 GOLGA8A NPHP3 OAS1 SERPING1 ZSCAN30 ANKH IGF1R LRRN2 ZNF587 ZNF83 ESRP2 TCAF2 SAP25 PCF11 USP53 CUBN RCAN2 RICTOR ANKRD44 DSTYK LY6E ZNF275 RESF1 SNED1 NEU3 TRABD2A MDM4 TMEM25 NLGN3 THRA CTC1 MPHOSPH9 ZNF589 ZNF507 ODF2L ANKZF1 CYLD CELF2 PHF1 APOBEC3C PCNX1 SATB1 MEGF6 HNRNPU KLHL24 CAMK4 DGKE SSBP4 GREB1L DDX17 NR3C2 TGFBR2 ZNF836 ZNF148 TEDC1 FBXO6 GTPBP3 ZMAT1 SIGLEC1 EDAR FOXO1 TPP2 ACACB CAPN2 KLHL3 LUC7L3 CFAP44 PHC3 CDKN1C IGF2BP3 DYNC1LI2 RASGRP1 WARS1 SLC1A4 SLC45A4 MCF2L ATF7IP2 VPS13B OGT PCYT1B AMIGO1 ATG16L1 NLRP1 MYH11 MMP24 KDM3A ACVR1C DNHD1 RASGRF2 KLHDC7B DYRK2 BTN2A1 SFI1 ZNF510 HPS4 OASL CNN2 PDE7A RSKR EPSTI1 NCAPH ANKRD22 MRNIP OGA PSMA4 CPED1 OBSCN GARRE1 NOG ZNF445 WSB2 TMEM272 ZNF814 ATP11B APBB1 DMTF1 ZNF605 TMC6 SORL1 UBASH3A PRPF3 CRACD TCP11L2 CDC42BPG AXIN2 MED23 PGGHG RAMP1 CSAD ZMYM6 IL6ST HNRNPH1 LRRC37B FAN1 VSIG1 TUT4 ACADSB RASGRP2 PLCG1 ADHFE1 SDC3 RCAN3 NSUN6 NBPF8 ASCL2 SF3B1 NRN1 EZH1 MARCHF6 LAP3 SLC7A6 PIK3IP1 SPEF2 DENND11 FAM153A ATG2B PABPC1L OXNAD1 CDCA5 PLXDC1 DNAJB13 TOM1L2 SLC22A17 RHOB PTAR1 ACOT7 ELAPOR1 HOOK1 ISG15 SRSF11 ANXA4 NR2C2 TRIM39 COMMD4 ATG9B LMO7 CHST2 TECPR1 CCNL1 MKLN1 ITGA6 USP18
